Source: Rummagene, which extracts columns of genes from supplementary tables. Genes are given as human symbols even where the study used another organism, and not in the table's order.

Genes (150): MBTPS1, PRPS2, TMLHE, DMWD, PPP1R16B, HAPSTR1, MAP2K5, PSMD12, YWHAB, EXOSC6, GSKIP, NPIPA9, RAI1, BBC3, PRKCB, RFPL2, ZNRF1, GTSE1, PRKACA, GPR137C, ARSG, FAM156A, GPRASP2, MADCAM1, ZNF519, RTBDN, TOMM40, PAK5, KCNG1, AKAP11, GABPB1, ZNF839, GNPNAT1, NPHS1, MMD, GPI, BRCC3, PLXDC1, KCNK15, DLG3, GRIPAP1, ISLR2, RAB12, TSC22D3, IL17RA, SEC14L4, ADAMTS10, ARMCX5, KPNA2, CHGB, PSMC4, MSL1, TTPAL, TLE5, P2RX6, CERK, FARSA, HPS4, CACNG3, SLC12A5, HIPK4, LRP3, MOV10L1, FAM133A, PNMA6A, ZCCHC18, SNRPN, MINK1, SYNDIG1, UBE2Z, SLC9A5, ARMC7, ARL4D, SMARCA1, ST13, GPR173, C15orf61, TGFBR3L, CD99L2, TUBA8, RAB27B, AKAP1, PNPLA3, TMEM132E, GSE1, PRPS1, PALM, RNPS1, MAP1LC3A, MN1, MYADM, SLC24A3, TRAPPC2, ZNF845, CACNG2, FGD1, RPRML, GH1, ADGRL1, CDR2, TUBGCP4, TMEM143, LRRC49, ATP6V0C, FLCN, TXNDC16, SYN1, HEATR3, SPOP, RAD51D, CBX6, PPP1R3F, LAMP5, SCRT2, GSPT2, APPBP2, WARS1, CHRNA3, ARHGDIA, DENR, MED31, MRM3, SPRY3, RPA1, RIMS4, BMERB1, PBX4, EEF1A2, HAS1, SSTR2, TUBB3, HS3ST3B1, NOTUM, ASB2, SLC16A8, OCRL, HS3ST2, SETBP1, USP51, USP25, MAGEC3, LYSMD4, SUGP2, VAMP2, ASMT, RRP7A, SEMA6B, DNASE1L1, LINGO1, QTGAL
Column: elife-70779-fig8-data2.xlsx-Raw_enrichment_results-Unnamed_1474
Caption: of the adjusted p-value of each term. See also Figure 8—source data 1 and **Figure 8—source data 2**  Enrichment results of the genes in the consensus module (colored ‘turquoise’)

Genes (148): ZMYM3, HS3ST2, WDR7, RAB37, ESCO1, KPNA2, ACSL4, KAT7, AARS1, GLRA2, LRRC36, TTLL1, ARSG, CCDC62, GPR173, MAGED1, SNAPC2, SKOR1, RIMS4, GPRASP2, CALR, SCN4A, KPNB1, DDX3Y, CACNB1, ARK2N, ELK1, TOM1L2, CERS3, ZNF559-ZNF177, KIRREL2, ZNF286A, USP31, ANKEF1, JPT1, FAM110A, PNMA6F, PANX2, ATP6AP1, CLPTM1, PHOSPHO1, SPRY3, WDR25, CLCN5, GPI, STMN3, NLE1, PDPK1, TP53BP1, TRAF3, SERINC3, TRAPPC2, CDH22, ARSL, SYNGR4, DEF8, SNURF, ABCC1, SLC1A6, MYPOP, ENTPD6, C17orf100, PRKCG, RAPGEFL1, RASGRF1, MAFG, MTMR4, WFDC2, NAA20, OTUB2, MED9, USP27X, METTL2A, HCN2, ZNF649, ADGRL1, TFE3, CACNG3, TMLHE, TUBA8, VRK1, ZNF181, LIG3, CYP1A1, MAP2K5, TBC1D22A, GRIN2A, IDH3A, LPIN2, GNPNAT1, GGT7, GPR137C, SSTR2, XBP1, TOP1, USP51, C17orf107, TIMM22, RALBP1, RAC3, L3MBTL2, PAK5, ABCA3, PLPPR3, DUSP3, ARHGAP36, TRMT6, ATP9A, ZNF14, SPTBN4, MAST1, HSDL1, RADX, OCRL, RANGRF, ZKSCAN2, CERK, C16orf95, UBQLN2, KCTD17, DMXL2, NOG, ZNF546, GABRQ, ZFP1, SLITRK4, CBX7, YWHAB, TOX3, RTN4RL1, APP, GPRASP3, SLC25A42, DGCR6, ENOX1, TRMT2B, GNA11, SYN3, BMP4, MEIS3, TIPE1, THAP10, MN1, TMEM184B, NUP50, TMEM191C, TSPYL2, SEC14L6
Column: elife-70779-fig8-data2.xlsx-Raw_enrichment_results-Unnamed_1475
Caption: of the adjusted p-value of each term. See also Figure 8—source data 1 and **Figure 8—source data 2**  Enrichment results of the genes in the consensus module (colored ‘turquoise’)

Genes (145): DNAJA4, KPTN, ADAMTS5, CELF5, NOMO3, TRPC5, RANGAP1, STK26, NUDT10, PPP1R37, HS3ST4, GLRA2, AP2B1, SIRAL2, TP53RK, EARS2, AKAIN1, CRK, BEGAIN, ISM1, GRIN2D, SSTR2, PKIG, GDI1, TMEM191B, UBE2L3, ELFN2, CFAP61, AZU1, RAI1, MYADML2, USP31, TSPYL2, DUS1L, CDKN3, STS, DENND6B, HSD11B2, MAP1A, ACOT8, TMED3, DDX24, ST3GAL2, PYGB, YWHAB, TEDC2, TMEM35A, SPIN3, BORCS8, RAD51D, LRRN4, FAM156A, PRPS1, SPOP, DGKE, PDCD2L, VAPA, PITPNB, FBXO31, ASB7, SYNGR1, PPP2R1A, KCNJ4, FADS6, PPM1E, LTBP4, LRFN3, UBQLN2, ZXDB, RSPO4, NONO, ST8SIA5, CCDC120, CTXN1, NR2E3, RAD23A, SERP2, FXYD7, ASGR1, NOVA2, SKOR1, MCAT, AFF2, SLC35E4, CLTRN, ITGA3, LYSMD2, SPRY3, ZNF630, POLRMT, GNPNAT1, DNAJC5, CAMTA2, KREMEN1, TOMM34, PAK3, MAP3K10, GSS, DGCR2, CACNG8, RPGRIP1L, SNAP25, LARGE1, MPP3, ABCB9, TLK2, WIPF2, PIN1, GGA3, TVP23A, GDE1, DOK5, KREMEN2, NSDHL, RMC1, TTC19, PTPRS, ST8SIA3, STAC2, LMAN1L, ADAD2, BCL11B, CLCN5, TAFA5, GABRB3, ZFP92, NDEL1, AMN, TBKBP1, GID4, ADAT1, AKAP8, RGS9, COG1, ZFY, FARSA, FGD1, PTPRT, ZKSCAN2, TCEAL1, ZNF682, BMP4, ARHGAP36, CACNG7, SGSM2
Column: elife-70779-fig8-data2.xlsx-Raw_enrichment_results-Unnamed_1476
Caption: of the adjusted p-value of each term. See also Figure 8—source data 1 and **Figure 8—source data 2**  Enrichment results of the genes in the consensus module (colored ‘turquoise’)

Genes (145): SEPTIN5, NHSL2, TINCR, TOMM34, DDX3Y, UBL4A, FBXL20, SLC43A2, MOV10L1, COG1, JPH3, NAPG, GINS1, CYB561, KCTD2, TRIM37, ZSWIM3, WIZ, TTC9B, NLE1, HDHD2, IDS, SHROOM2, MPP2, GRB2, CALR, ELAVL1, TMEM74B, RASL10B, GLCE, TSPYL2, ZC3H7B, RWDD2B, OSBP2, SRSF6, FTSJ1, CACNG5, MED16, TMOD2, GTSE1, FGF22, MRPL10, SULF2, ZNF66, TBC1D24, RAB9B, ZNF541, CRABP1, AKAP1, PKMYT1, VAT1L, CYTH2, DLK1, FAAH2, PNMA3, SBF1, SPIN3, ZNF610, HS6ST2, MEAK7, RASL10A, MNT, TOM1, AP1S2, TSC22D3, MGAT3, IGFL4, DRG2, PPIP5K1, ANKRD29, NACC1, STK26, ZNF512B, NEDD4L, TASP1, SYP, INSM1, YPEL1, EARS2, LBHD2, CENPV, PDK2, DBNDD1, SHFL, FASN, XBP1, MYH10, NUDT10, IL34, ATP6V0D1, CBLN4, SYNE4, MBOAT7, GSG1L, YBX2, JOSD1, TRPC5, FTO, EPB41L3, CYP46A1, TM2D3, NUMBL, NCAN, SENP8, TMX4, RAB37, THUMPD1, CLEC16A, ZNF181, DMKN, HS3ST4, CPLX3, CDKN3, CDC6, CORO2B, ARHGEF9, TOM1L2, BMP4, IQSEC2, HTR2C, BTBD3, KCNS1, UBFD1, MINAR1, ZFP3, MMP24OS, NUDT11, PITPNM2, GABRA5, UBQLN2, KAT7, ATP2B3, PDXP, PPP4R4, TTLL12, NOTUM, NKPD1, ERICH6B, ZNF430, DGCR2, GCH1, TIMM8A, ALG12, FZR1, ZFY
Column: elife-70779-fig8-data2.xlsx-Raw_enrichment_results-Unnamed_1477
Caption: of the adjusted p-value of each term. See also Figure 8—source data 1 and **Figure 8—source data 2**  Enrichment results of the genes in the consensus module (colored ‘turquoise’)

Genes (142): CLCN4, TMSB4Y, VAC14, KLHL13, GRIK1, TEF, GNAL, LSM12, ULK3, ALKBH5, ZNF28, GRP, ARNT2, NPIPA7, TMEM185A, WDR44, FXYD7, ARMC7, NLGN2, DENND6B, KREMEN1, CLIP3, RAD23A, NUDT11, MMP24, LENG9, NEUROD2, USP10, IER2, BLOC1S3, KCNS1, ADAMTS10, CKMT1B, FGD1, SMG8, MOV10L1, SAFB, PABPC1L2A, GPC3, RAB37, ACE, RMI2, MAPK1, DOC2B, CHRNA5, PORCN, DYM, KRT222, MTRFR, CDKN3, HS6ST2, PLD3, AP1B1, USP27X, TMEM143, CACNG4, ZNF91, G6PD, CSNK1D, ARHGEF9, SAMD14, PROSER3, RTL9, AP2B1, NUP88, SNPH, ANKEF1, AURKA, GNB1L, TPX2, MIEF1, NAPB, KCNB1, CTSA, SULT1A1, EGLN2, CLDN6, SAMD10, EML1, REXO5, RILP, RCVRN, KIF23, WDHD1, KCTD2, CDYL2, DNAL4, ITGA3, EIF5, SIAH3, DCTN5, PDZD4, LEO1, PARP6, AMER1, DRG1, GABRG3, ZCCHC18, R3HDM4, L3MBTL1, TUNAR, ZNF287, GCH1, GID4, SP6, TM6SF2, EPX, TTC39C, MFSD12, GSPT2, PALM, MPPED1, TBC1D22A, RAC3, ARHGDIG, SPIN2B, RAP1GAP2, KDM8, GCAT, RBBP7, RASD2, PNMA6A, PPP5C, FADS6, ZGLP1, ZNF714, WFDC2, MAPK8IP2, NDUFAF5, KLHDC4, RTL1, GNAO1, PGBDF, TMEM200C, ATP6V0C, GLA, AP1M1, EVPL, CLTCL1, CTCF, UBFD1, LMTK3
Column: elife-70779-fig8-data2.xlsx-Raw_enrichment_results-Unnamed_1478
Caption: of the adjusted p-value of each term. See also Figure 8—source data 1 and **Figure 8—source data 2**  Enrichment results of the genes in the consensus module (colored ‘turquoise’)

Genes (147): PIGT, PPM1F, RBFOX2, ADSL, GALR2, CHIC1, ZNF468, SEPTIN5, KCNH6, TSPOAP1, TRMT61A, EVL, GDPD1, TM9SF4, ANKRD54, TRO, GGA3, HTR2A, EBP, ARMC7, SNN, LIPG, KCNJ14, MARK4, PDK2, PGAP6, CABYR, SYNDIG1, NEFH, FAM219B, ZXDB, AMER1, AMFR, CSTF1, CTU2, CELF6, PWWP3B, ZNF335, MYO15A, MAPK6, GGNBP2, MIS18A, EIF4ENIF1, MISP, GLCE, HIPK4, WDHD1, NACC1, SHANK3, SEPTIN6, HCCS, PNMA8A, MACROD2, CARMIL2, CD99L2, HSP90AA1, GPC3, PTGIS, ZNF493, NPTXR, PANX2, KRT23, G6PC3, CHMP1B, CCDC144A, CACNA1A, YJEFN3, GP6, PPP1R9B, SBF1, ZNF675, REPS2, PAK3, ACOT8, PTPRM, RNF152, MAGED4B, ENTREP2, RPA1, CLCN5, TASP1, NPIPA9, CEMIP, WDR44, PNPO, GCH1, FOXK2, AP1B1, TCEA2, SULT4A1, PDPK1, MAGED1, EPS15L1, NPHS1, FDX2, C14orf132, KIAA0513, RPAIN, PGAP3, SLC35G6, NLRP2, PNMA6F, GSG1L, GAS7, STRC, SBNO1, LRRC49, SYS1, B9D2, P2RX5, PIP5K1C, CSDC2, KCTD2, EIF3C, MAGED2, PSMD12, ZNF382, SPAG4, CHRNA3, ZNF317, HSD11B1L, LIAT1, HPRT1, DDX3Y, FADS6, SACK1G, DMKN, KISS1R, IKBKG, DCTN5, DUS1L, L1CAM, ZC4H2, FKBP1A, ARMCX1, BICDL2, SULT2B1, FBXO34, LDAF1, CALB2, RNF128, TOX2, CENPN, RTL10, CHP2, TAFA5, RASL10B
Column: elife-70779-fig8-data2.xlsx-Raw_enrichment_results-Unnamed_1479
Caption: of the adjusted p-value of each term. See also Figure 8—source data 1 and **Figure 8—source data 2**  Enrichment results of the genes in the consensus module (colored ‘turquoise’)

Genes (147): ASMTL, TRO, MATK, KRT17, BOLA2, PARD6A, CRYM, RTN4RL1, NUDT10, ZNF521, TNFRSF11A, CDKN2D, FLRT3, THAP10, NUDT21, KCTD2, ARHGAP44, NDUFAF5, MSL3, GSKIP, KIRREL2, ZNF213, ZNF681, KPNA2, VPS53, RASGRF1, BCR, ZG16B, PRKCB, GABRQ, MRM1, ZFP92, CMIP, RNF43, TXNDC11, DENND6B, BCL2L10, ZCCHC12, SREBF2, YPEL2, CILP2, WDHD1, ATP1A3, APMAP, FOXRED2, PABIR2, MYO5B, RADX, LOC102724594, CAMKK1, ARVCF, RAB12, GRB2, TLNRD1, PLPPR3, POLR2A, NSMCE3, DNASE1L1, ARIH1, PSMD3, ZNF839, TRPC5, LONP1, BAG5, AMER1, ZNF559-ZNF177, DKC1, FAM156A, KIF23, PCSK2, MAPK8IP2, ARMC7, B9D1, POLR2E, ERCC2, RBM12, PNPLA5, TMEM38A, MPPE1, PISD, PJA1, TBC1D8B, ALKBH5, NFE2L1, TBC1D25, SAMD14, SPATA2, PITPNM3, MAGED4B, HPRT1, CKMT1A, GSE1, ACOT8, HDAC5, ZSWIM4, SLC35F4, IER2, ZNF567, KIF3B, UPF3B, CDT1, PLD6, RPP25, NHS, NALF2, NEXMIF, PIGQ, EVPL, ARMCX3, FBXO34, URB1, UPK1A, UTY, FASN, GNB1L, DDX55, EIF3L, GDAP1L1, RDH13, ZSWIM3, PGBDF, DBP, SBK1, CCDC47, SLC25A17, NEFH, THOC5, SLC12A5, SLC35E1, PHLPP2, SUCLA2, CHP2, ZNF91, ZC4H2, PNMA8B, ZNF845, SPTBN4, DEGS2, RNF157, CYTH2, SIRPB1, CBX6, XYLT2, ALG12, RAE1, MAGEH1, RAB40B
Column: elife-70779-fig8-data2.xlsx-Raw_enrichment_results-Unnamed_1480
Caption: of the adjusted p-value of each term. See also Figure 8—source data 1 and **Figure 8—source data 2**  Enrichment results of the genes in the consensus module (colored ‘turquoise’)

Genes (149): RTL10, RALBP1, AKAP10, POLR1G, SPHK2, GALR2, PRPSAP1, USP51, BCAS4, AR, MSL1, PRKCB, MPP1, ZNF829, GEMIN4, EPB41L1, PNPLA3, TCP10L, ATP2A3, ACACA, ST13, FRMPD4, ARSG, WARS1, PPP1R12C, CDH13, NR2E3, FAM156A, PCSK2, OR1F1, ZFR2, NIPSNAP1, PROSER3, PGRMC1, WDR13, DHX40, PBX4, CBARP, ATP6AP1, EDC4, SBF1, DNMT3B, MYADM, ENTPD6, GRIK5, ZSWIM3, RFPL2, SULT1A1, VAPB, LRRC49, AFG3L2, FLCN, ARMC7, GH1, C16orf95, ZC3H12B, NUDT11, CHRNA7, GDE1, ZDHHC15, ATCAY, GGNBP2, DPH1, TMSB4Y, CACNG2, CDH7, CDH22, BFSP1, CBX7, BBS4, PPP6R2, EVPL, CA11, FITM2, HROB, ARMCX2, PPP1R9B, PALM3, SHANK3, TMED3, ZC3H7A, CARM1, RBM11, AZU1, TBCD, TSPYL2, ARMH4, NSDHL, FLRT3, CACNG3, ATP2B3, NUDT15, PPP1R13B, CACNA1A, PABIR2, ZNF562, SIN3B, ZNF726, SENP3, CALM3, ACSL4, SULT1A4, PDYN, MED26, FGD1, LTBP4, SYNE4, TANGO2, ZNF778, RTL8B, TMEM255A, SCAMP5, FBXO34, ELAC2, MTMR4, PDZD9, CCDC92, OGFOD1, KLHL13, UBE2Z, GNB5, EPN3, NF2, JPT1, ZNF821, MLLT1, CTSA, VPREB3, HAP1, DLG3, TAF4B, MIEF2, TNFRSF13C, STS, KREMEN2, KIAA0753, TSC22D3, RAB40C, SLC35F4, CSNK1D, MBD1, NALF2, VRK1, STARD5, RAI2, MOV10L1, SLC16A8, WDR76, TRAF3
Column: elife-70779-fig8-data2.xlsx-Raw_enrichment_results-Unnamed_1481
Caption: of the adjusted p-value of each term. See also Figure 8—source data 1 and **Figure 8—source data 2**  Enrichment results of the genes in the consensus module (colored ‘turquoise’)

Genes (148): ATCAY, DBP, PNCK, FXR2, LOC122526780, POLR3F, PYGB, SBF1, OCEL1, THUMPD1, NUMBL, BRSK1, NECAB2, QTGAL, DHRS11, VAPA, GART, PLCXD1, AMN, PKMYT1, ADNP, SSTR2, SMIM10L2B, MYO5A, SHROOM2, RANGAP1, DACT1, NF2, DENND6B, VSTM2B, ALKBH6, XYLT2, PSPN, NPHS1, CTSA, PPM1E, STK35, MBOAT7, EIF3C, GDI1, TMLHE, KAT14, TRIM69, PAK3, RTL8C, ZNF14, COX10, PJA1, SENP8, TDRD9, BFSP1, GRB2, GGA3, TADA2A, SLC35F4, TMX3, SYT5, CACNA1G, SMIM45, ZSWIM4, CABP7, AR, SCG5, SEPTIN6, EFNA2, ARMH4, MAPK8IP2, JPT1, FNDC3A, TMEM38A, ZNF335, ACSL4, FUT1, THAP10, SYNGR1, FOSB, USP22, SCML2, TMEM184B, TP53RK, WIZ, UBQLN2, C1GALT1C1, FOXK2, CACNG3, DLG3, GALR2, DACT3, YIPF2, FGD1, SERINC3, DEDD2, PHOSPHO1, FBXO31, UBE2O, ARVCF, RNF157, NHSL2, ZKSCAN2, BCL11B, UBE2G1, WDR44, MED9, SKA1, ZNF263, DLGAP4, NMRK2, MAGEE1, TMUB2, SAMM50, KLHL10, CPNE7, SCN4A, MEX3B, RSL1D1, RHBDL1, SYN3, MAGEH1, GLOD4, PRPS2, MAGED1, CEP76, DDX28, EEF2K, NRIP1, PIN1, KCTD1, SLC2A11, GNAS, BEX5, PNMA3, MINAR1, PCSK1N, NUP93, KCTD17, NECAB3, ZNF585A, PSMD7, TVP23B, SGSM2, HCN4, WIPF2, WDR25, NPIPB12, CCDC188, FBXO22, MED16, PTRH2
Column: elife-70779-fig8-data2.xlsx-Raw_enrichment_results-Unnamed_1482
Caption: of the adjusted p-value of each term. See also Figure 8—source data 1 and **Figure 8—source data 2**  Enrichment results of the genes in the consensus module (colored ‘turquoise’)

Genes (148): GRIA3, ARPP19, C19orf12, MED31, PGBD4, GSPT1, MAGED2, CYGB, ASPG, NXPH3, MAPK8IP2, RNMT, ZNF93, GRB2, CLIP3, LBHD2, ATRX, SLC12A5, ZNF335, JPH3, NAPG, PIM2, KCNB1, MAZ, NPTN, NR2E3, HS3ST3B1, HS3ST4, CA10, TOM1, SLC38A8, SEPTIN3, SBF1, OR2C1, DAAM1, MSL3, NMRK2, SCARB1, RAI1, RAB40B, PARP6, ZKSCAN2, DACT1, SACK1G, MAGEH1, KIRREL2, ARMH4, PNMA6A, LILRB5, SPIN3, R3HDM4, NALF2, EFNB3, CABP7, BRSK1, EDN3, EPN3, RTN2, AP1M1, GGA3, BABAM1, FAM156A, LIN7B, DCC, CDKL5, NOP56, CA4, TANGO2, SMIM10L2A, TRIM37, SLC5A3, ZNF875, CDADC1, MAP1LC3A, MRM1, KAT14, BEGAIN, SHANK3, EGLN2, TRPC5, POLR3E, NHSL2, CCDC157, GLG1, POLR3F, ESRP2, ZC3H7B, UBL4A, CDC6, ASMTL, RTL9, RNF157, IL11, ZNF526, SPATA2L, PDZD4, ATXN7L3, OCEL1, WDR24, DUSP14, RIMS4, CA11, BOLA2, TMSB15A, GINS1, COG1, SLC25A41, RTL5, SHFL, RTN4R, SPIN2B, MOCS3, TMPRSS6, DOK6, TRAPPC2, CYP46A1, SPNS2, ARNT2, MGAT3, ZCCHC12, SPRY3, PARVB, CLUL1, RNF113A, KCNJ4, ADORA2A, REXO5, CDH2, PALM3, SORD, ACLY, MNT, CLDN6, NRG4, GALR2, MRM3, EFL1, TIMM29, ARL2BP, NDRG3, USP25, RGS9, KCNJ12, PWWP3A, ZMYM3, STRN4, EEF2, RBBP9
Column: elife-70779-fig8-data2.xlsx-Raw_enrichment_results-Unnamed_1483
Caption: of the adjusted p-value of each term. See also Figure 8—source data 1 and **Figure 8—source data 2**  Enrichment results of the genes in the consensus module (colored ‘turquoise’)

Genes (145): KDM8, CPEB1, MAGEH1, RBBP9, FUT1, TIMM22, PRRT2, SULT1A4, ZNF569, ZNF519, B9D1, XIAP, ZNF74, BICDL2, PGRMC1, SLC35E1, CYP2A6, KCNG1, TCF20, APPBP2, BABAM1, FANCA, UBE2S, SPOP, KLHDC4, ZBTB7A, ANGPTL6, PRKACA, AP1S2, SMARCA4, CCDC157, MBD2, CDH22, SHISA9, RAP1GAP2, SLC12A6, CACNA1G, ASMT, CHD3, KPNA3, MBTPS1, RTN4R, RAB37, FBXL16, CHODL, NANP, ARMCX5, PTPRA, ZNF286A, CDR2, JMJD6, SHANK3, RHOXF1, ZNF567, BRI3BP, MYBBP1A, YWHAB, CEMIP, GSS, SOCS7, SLC9A6, EVPL, G6PD, KCNE2, RTL5, PRPS2, APC2, CD226, ZNF385C, DDA1, ZNRF1, UPB1, PTGIS, ACACA, TOM1L2, PRPSAP1, LENG9, ZXDB, FAM171A2, DUOX2, HS3ST4, MAPK8IP2, C19orf73, RNF215, CD276, FKRP, USP51, CITED1, DACT1, RNF157, TSPYL2, EIF5, HLF, DAAM1, PAK3, TMEM179, TMEM266, PLCXD1, OPA3, GNAL, B4GALT6, C17orf100, JKAMP, SEC23B, TBCD, MIEF1, LDAF1, SYNE4, EML1, NHSL2, DLK1, ZNF711, IL13RA2, SPIN2B, POLR3F, PNMA6F, ZNF628, CELF6, KISS1R, OTUD5, SRC, PDHA1, ZFY, SENP8, NUP50, JOSD1, GRB2, GDPD1, ADCYAP1, CCNE1, L1CAM, LSM14B, ZNF174, PLA2G15, SLC25A23, GSK3A, DESI1, NOS2, KRT222, CACNG5, MYZAP, ZNF682, RBFOX2, SSTR3, CIAPIN1
Column: elife-70779-fig8-data2.xlsx-Raw_enrichment_results-Unnamed_1484
Caption: of the adjusted p-value of each term. See also Figure 8—source data 1 and **Figure 8—source data 2**  Enrichment results of the genes in the consensus module (colored ‘turquoise’)

Genes (148): EPOP, AMER1, GNG13, FAM117A, STEEP1, ZNF570, MCTS2, PAFAH1B3, AACS, ZNF585A, MMD, HSDL1, HTR2C, HS3ST2, DNASE1L1, KRT23, ARIH1, TADA2A, ESCO1, SCARF2, DOP1B, KCNH4, ALKBH6, CRYM, ZNF628, TRMT61A, NAA20, CHM, ALDH1A2, DAAM1, EVPL, MEIOC, GID4, ZNF74, MRTFB, NPIPB12, AP1S2, TOM1L1, MMP24, ZNF626, ARSF, P2RX5, TSHZ3, ANKRD24, CRB3, QPCTL, KCND1, GLTPD2, POLR2C, DLEU7, MED26, ZXDB, PLK5, LPCAT4, SS18L1, ICAM5, RRP7A, YPEL2, FGD1, INSYN1, MAGEE2, PRMT7, CYP2A7, LPIN2, CACNG4, B4GALT5, KCNAB3, TMEM255A, GRK3, SEC14L6, ACR, RTN1, PEAK1, ADGRL1, ATP9A, CREB3L3, GTPBP3, EVL, MFSD11, AP3B2, GSG1L, ST8SIA3, UBE2O, RBBP9, QTGAL, ELFN2, RNF215, KCTD2, CHMP1B, POLR2E, SYAP1, AFG2B, ST13, CTU2, SPIRE2, SPIN3, ASMTL, BCAS3, MEI1, JKAMP, KLHL13, ARHGEF9, CEP170B, DCAF12L2, IKBKG, PRPSAP1, ZFP92, SLC24A3, KDM8, ZFP1, SIRAL2, PPFIA3, GPRASP1, TLNRD1, ASGR1, ZNF597, SPC24, CCDC106, DNAL4, BBC3, BLCAP, RTL5, CACNG2, RTTN, SULF2, NLK, CITED1, TP53RK, GAREM1, ZNF213, RNF112, GNRH2, RTL1, USP51, SH3KBP1, SHANK3, KCNS1, TULP2, MAP7D2, CENPV, ABR, GALR2, PABPC1L2B, GP6, FGF13, CDIPT, PARP6, NCAM2
Column: elife-70779-fig8-data2.xlsx-Raw_enrichment_results-Unnamed_1485
Caption: of the adjusted p-value of each term. See also Figure 8—source data 1 and **Figure 8—source data 2**  Enrichment results of the genes in the consensus module (colored ‘turquoise’)

Genes (149): TMEM97, CAMKK1, CACNG1, HOMER2, DOK4, GPRASP2, ASB12, SLC47A1, EPN1, DUSP14, GALR2, AKAIN1, B9D2, OR1F1, HSP90AA1, SMPD3, AKAP8, ANKRD27, PNCK, KAT7, PABPC1L2B, XKR7, TMEM132B, LDOC1, CACNA1H, RNF157, BAG5, AMER1, UNC13A, IFT38, CRK, DIAPH2, GJD2, CLIP3, PACSIN2, SLC35E4, SEZ6L2, GTSE1, NOG, GRIPAP1, PGS1, BBS4, ATP6V0A1, NKRF, UBQLN2, ADAM11, STOML1, PARN, AHNAK2, RNASEH2B, MAGEE1, TK1, ZGLP1, PIP4K2B, DMWD, UQCC1, DRG2, SCARF2, SLC17A7, METTL2A, REXO1, RBBP7, SULF2, USP9Y, RANGAP1, CITED1, ALOX12B, NAA20, NPTXR, NEDD4L, KLHL22, ATP6AP1, COX11, APP, SREBF2, ARHGEF9, EPS8L1, USP31, STARD5, ARMC7, NNAT, ZNF287, DEGS2, PABPC1L2A, SMARCA1, SPATA2, TMEM38A, SHD, SLC30A4, CDT1, TCF25, PRR19, ACR, RTN1, ADCYAP1, JKAMP, PLCXD1, CFAP61, CBARP, C1GALT1C1, KRT17, YBX2, RAB3D, UBE2O, DHX40, TUBB4A, SPIN2B, HRH3, MPPE1, RORA, PIGT, MINK1, MEIS3, SIM2, KCNB1, RMC1, GSG1L, ASXL3, MAGED2, CBLN2, ANKRD24, DHDH, SIX4, DKC1, WFDC1, IL13RA2, WDR44, CELF6, STS, AVP, CNKSR2, CCDC106, ZNF540, SEZ6L, KCTD17, MAZ, SBK1, ZFP64, SEC23B, PDZD9, CYGB, GCAT, ADAT1, ZNF66, ZNF875, AFF2, SEC14L4, LINGO1, MAP7D2
Column: elife-70779-fig8-data2.xlsx-Raw_enrichment_results-Unnamed_1486
Caption: of the adjusted p-value of each term. See also Figure 8—source data 1 and **Figure 8—source data 2**  Enrichment results of the genes in the consensus module (colored ‘turquoise’)

Genes (146): MBTPS2, ASMTL, SSTR3, INSM1, LPIN2, SPIN2B, VSTM2L, GPRASP3, WARS1, EARS2, SHROOM2, FAAP24, LHB, BTBD1, JMJD6, TIMP2, DOK5, SHD, EPB41L3, MEGF8, SLC25A14, CLTC, NEURL4, WIZ, PGK1, EEF2K, ZC4H2, KLF16, COASY, BCAS4, SIX4, EPN1, PABPC1L2A, NOMO1, ZC3H7B, CFAP61, TBC1D22A, ARIH1, GPR179, VMA12, MEAK7, C17orf107, CCDC144A, SULT1A1, PRRT2, ZSCAN5B, CBFA2T3, PITPNB, SCAF1, EFNA2, CABLES2, NAA20, SIN3B, MEX3B, ZXDB, OSBP2, TLK2, GRP, NLRC3, TLN2, ATP2A3, NAP1L2, KPTN, TFE3, ZNF569, ZNF839, RNF157, HSFX1, INTS6, B4GALT5, AKAP10, ADAMTS5, PJA1, MAP1S, ALOXE3, SBK1, FDX2, SLC16A2, ISLR2, HAP1, MYPOP, EFTUD2, MCOLN1, PI4KA, SLITRK4, ZNF430, FSD1, JPT1, CDIN1, HLCS, PTGIS, DGKE, GRIA3, PDZD4, MC1R, LASP1, PCDH19, KCTD13, SLC43A2, KATNB1, REPS2, SEPTIN6, UBOX5, ZCCHC12, KLHL13, UBQLN2, GALR3, HLF, TMEM132C, PLPPR2, CTXN2, ZNF263, TPM1, ANKRD29, KLHL22, MYO15A, ZFP90, TDRD12, EIF1AX, PPP1R13B, MCAT, PGS1, TPSB2, SYT5, JAG2, AFG3L2, WFDC2, IDH3A, TM9SF4, ATP1A3, GDI1, NOL4, SPAG4, MPP1, PSMD12, PRPSAP1, AMER1, ZNF567, RRP7A, VAT1L, SLC38A6, HCN4, ITGA3, CYGB, CBX6, NETO1
Column: elife-70779-fig8-data2.xlsx-Raw_enrichment_results-Unnamed_1487
Caption: of the adjusted p-value of each term. See also Figure 8—source data 1 and **Figure 8—source data 2**  Enrichment results of the genes in the consensus module (colored ‘turquoise’)

Genes (149): ZSCAN5A, SARM1, CAMSAP3, NALF2, PPP6R1, TMEM272, ARHGEF9, ZNF829, TM6SF1, INPP5J, DOC2A, DYRK1A, NAPA, ALKBH5, NHS, SCML2, MFSD11, ADNP, MEIS2, LASP1NB, CDIPT, UBE2I, RBM12, INSL3, CA12, RASL10A, UBE2G1, PI4KA, USP22, TMEM200C, KCNN1, DUT, NPTN, TRAF3, EFL1, CNKSR2, PRMT1, ALG12, TTLL12, CYP1A1, CDH3, NOVA2, HES7, USP10, RILP, CA4, TIMP2, CDC50B, AMER1, GGA3, TCEAL1, CNFN, SLX4, RNF152, BEGAIN, TEF, PTGR3, UBFD1, XIAP, AP1M1, TRMT2B, ZC4H2, CAMTA2, GLT1D1, L1CAM, ZFY, CCDC120, PLD6, USB1, ARHGAP36, DRG1, GABRQ, CYB561, ELFN2, CBX7, EIF3C, RPS6KA6, SULT1A2, SNAP29, POLR3E, PACSIN2, SIPA1L3, PGRMC1, PDXDC1, GRIK5, ZNF493, TDRD9, MPND, OCEL1, KPNA2, TTC39C, CANT1, NEXMIF, JMJD6, AFF2, NAPB, CSNK1G2, SYNDIG1, C20orf203, GID8, LIN7B, APC2, TPM1, ZSCAN5B, TIGD7, ELAVL3, ACOT8, UBL4A, DNAJA4, MSL3, KLHL10, CDYL2, AKAIN1, ZC3H12B, TMEM255A, NUDT14, UBE2O, SLC38A6, MAPRE2, PDE4A, CEP76, CRNKL1, ZCCHC12, ASMT, FAAP24, TTI1, SPATA2, CHIC1, PDK2, ZNF540, BBS4, PRPSAP1, NMT1, TNK1, FSD1, ZNF778, CBLN4, ANKRD54, PTCHD1, MLX, SOCS7, TUBB3, B4GALT5, FASTKD5, AKAP1, SPIN3, MMD, HEMK2, GPATCH1
Column: elife-70779-fig8-data2.xlsx-Raw_enrichment_results-Unnamed_1488
Caption: of the adjusted p-value of each term. See also Figure 8—source data 1 and **Figure 8—source data 2**  Enrichment results of the genes in the consensus module (colored ‘turquoise’)

Genes (143): ARSL, UBE2O, ZNF575, GPATCH1, CPEB1, SIPA1L3, KCNG1, ZNF574, ZNF875, HCN4, AURKA, PGK1, NSDHL, KCNJ6, ZSCAN2, RETREG3, DRP2, TLCD3B, DNASE1L1, IDS, RPA1, SEZ6L2, ACOT9, SERPIND1, MFSD11, RBFOX3, BCAS4, SPATA2, CHRNA4, EPOP, SYT16, DCAF12L2, TIAM1, NLGN2, ACLY, AR, CABYR, MOCS3, ZFP3, CRABP1, ASPG, LRP3, KCNN1, PHF20, INO80C, AMER1, BAIAP3, DGKE, KCNJ14, CYGB, MOV10L1, DLK1, SLC16A2, SPINT2, PTPRM, CENPN, SYNGR1, SAMD14, APMAP, HS6ST2, FRMPD4, TTLL1, SPNS2, COPS2, MPND, SPIN2B, KLHL34, ZNF582, C1GALT1C1, BRSK1, LZTS3, ZSWIM3, MIEF2, SPRED1, CPNE7, BTBD6, EPS15L1, HERC1, EPX, DNMT3B, MGAT5B, CDR2, UBXN6, MPPED1, OR2C1, TMEM132D, AMN, CFAP61, ATP7B, AP1B1, BTBD2, CDC50B, DCTN5, STEEP1, ZMYM3, CLEC4G, MAST3, PPP5C, ACBD4, CPLX3, DEF8, EPB41L3, RRN3, ACE, ZNF711, P2RX6, APPBP2, ZNF653, PLXDC1, BOLA2, TANGO6, PLK5, NOS2, MMP15, SEH1L, ZNF208, CANT1, GRB2, DRG1, CD276, PGRMC1, EIF3C, BABAM1, CA12, SLC32A1, FLCN, G6PD, GALR1, C19orf73, RAI2, CDKN2D, CPT1C, RANGRF, SLC16A8, DESI1, TNFRSF11A, KIAA0513, EIF1AX, TRAP1, WDR45, PDXP, PISD, ARSG
Column: elife-70779-fig8-data2.xlsx-Raw_enrichment_results-Unnamed_1489
Caption: of the adjusted p-value of each term. See also Figure 8—source data 1 and **Figure 8—source data 2**  Enrichment results of the genes in the consensus module (colored ‘turquoise’)

Genes (141): NPTN, NLK, PIK3R2, PRR36, ENTPD6, ZNF521, CYGB, LBHD2, CARM1, PRPS2, RAB9B, NECAB3, RTN4RL1, PNMA8B, MAGIX, ZNF667, KCNH6, UBXN6, PNMA6A, RIMBP2, HERC1, CRIP2, MBTPS2, NKRF, CHRNA5, DDRGK1, JMJD6, GALK2, TMEM179, CSNK1G1, CBX8, ZNF569, UNC119, SPATA2L, TK1, INSYN1, NDRG3, BAIAP2L2, HUNK, TMEM185A, HEXIM2, ZNF385C, GDI1, NEXMIF, TSPOAP1, DPF1, SYT16, KCNG2, SNAP29, NEFH, ARMCX1, EVPL, BOLA2, SSTR2, MTHFD1, PIP4K2B, KCTD13, AP3B2, POLR2A, ABHD8, REXO1, TSLIG3B, ATP9A, ULK3, IL11, CATSPERG, INSM1, ECSIT, SLC35E1, TVP23B, SULT2B1, ADCY9, HS3ST2, PPFIA3, SLC7A4, ZC4H2, CMIP, SULT4A1, ARSF, PDCD2L, GPC3, SEMA6B, ZXDB, WDR88, PJA1, STS, ALG11, MED9, ZNF91, RAB12, RTL1, CSTF1, DIAPH2, APOOL, MAPK3, GSE1, CDKL5, TMEM200C, UNKL, SLC39A6, MYBBP1A, RNMT, NDEL1, KCNG1, MEI1, OCRL, B3GALT5, KCNQ2, LANCL3, CHP2, AKAP1, CTSA, BCAS3, CDH7, DENND6B, GRIA3, PTCHD1, PRR14L, NLGN4Y, DEDD2, ADNP, NONO, ZNF592, GCAT, IKBKG, CFAP20, ZNF174, AP3D1, AP2A1, HAS3, ACTR5, PITPNM3, RNF113A, CACNB1, XRCC1, BMERB1, TUBG1, NPIPB12, EIF4ENIF1, PPP1R9B, MGAT3
Column: elife-70779-fig8-data2.xlsx-Raw_enrichment_results-Unnamed_1490
Caption: of the adjusted p-value of each term. See also Figure 8—source data 1 and **Figure 8—source data 2**  Enrichment results of the genes in the consensus module (colored ‘turquoise’)

Genes (144): PDCD2L, XYLT2, SYP, RAB3A, P2RX6, IRGQ, FMNL1, ZFP28, SLC12A5, CD99L2, CSNK2A2, TMX3, GALR2, ATF5, SCAF1, TAF4B, CBX4, DEPDC5, RALBP1, ARMCX2, GINS1, SREBF2, RAI1, ZNF48, MAP1LC3A, XK, CLCN4, MIS18A, METTL2A, SEPTIN6, ALPK3, MOCS3, BRCC3, ZNF675, COG1, FANCA, PIF1, ZNF597, NAPB, TMEM255A, DSN1, JSRP1, RASGRP1, ATP9A, KLF16, DPH1, UBL4A, UBE2L3, DBNDD1, CHTF8, PYGB, DNAAF9, IGSF5, SACK1D, MAGEE2, LASP1, ESCO1, SPHK2, MIEF1, SLC16A8, MTHFD1, RBBP7, AMER1, SPINT2, CHRNA3, GGN, NALF2, EPX, TUBG2, PCDH19, CKAP2, PNMA6F, ZNF570, UTP14A, ZNF526, USP31, ZNF441, PRKCB, STOML1, NHSL2, SLC66A2, MOCOS, PNPLA5, ZNF181, STS, ARHGAP28, CHM, MAGEE1, PDHA1, TGFBR3L, TEDC1, PJA1, ZCCHC18, PIGS, TIPE1, YIPF2, SENP3, MMP17, RAB22A, MAZ, SACK1G, DTWD1, CCDC47, PPP6R2, ZBTB25, CEP170B, TBC1D16, PISD, CORO7, DOC2A, HSP90AA1, KIAA0753, UBE2S, EIF5, PABIR2, C16orf95, THOC5, CLCN7, SEMA6B, CALM3, TRAPPC2, SMARCA1, ALOX15, DDA1, MTMR4, NPIPB12, CDH13, HOMER2, MFSD11, EEF1A2, CD276, FAM219B, CSNK1G1, KCNJ4, PGS1, MED26, TMEM97, STAC2, ACOT9, MYH10, ZFP64, ABCC1, ATP6V0A1, JMJD6
Column: elife-70779-fig8-data2.xlsx-Raw_enrichment_results-Unnamed_1491
Caption: of the adjusted p-value of each term. See also Figure 8—source data 1 and **Figure 8—source data 2**  Enrichment results of the genes in the consensus module (colored ‘turquoise’)

Genes (147): B9D1, ZNF181, BEX5, PTPRM, EIF2S3, MAPK1, CSNK1G2, G6PD, INSYN1, NIPSNAP1, PRDM15, SMIM10L2B, RNF113A, SH3KBP1, TRMT61A, PNPLA3, TRMT2B, ZNF839, TLCD3B, MAP3K14, TMEM191C, PDE4C, PRMT1, UTP4, PPM1E, DOC2B, RAB37, NALF2, GSK3A, ISLR2, PRR14L, SYNDIG1, CATSPERG, RTL5, LYPD5, JOSD1, SHROOM2, ATRN, MFSD11, CYP24A1, ZNF563, TIPE1, PRRT2, RASGRF1, DNAJA3, GPR176, EPN3, DBP, PIF1, NIPA2, ATP2B3, LOC122526780, ZNF681, URB1, PGK1, SLC25A14, NOMO3, RADX, TBC1D16, TMEM184B, SPIRE2, MAZ, LARGE1, TNFRSF13C, TK1, RPP25, ZC4H2, RMC1, ZNF470, ZNF628, LINGO3, TIMM29, FBXO31, FXYD7, ZNF793, SLC27A2, ZFP64, IFT38, GSS, BTBD1, GABRQ, ZMYM3, COASY, SRC, EARS2, CACNG3, AP1S2, SARM1, SYTL5, SNAPC2, DOK6, DLG3, SGSM2, C1GALT1C1, TSPOAP1, GLTPD2, RYR1, ZBTB25, SUGT1, NAP1L3, AKAP5, NHSL2, SGSH, AHNAK2, TOP1, RBFA, FBXL20, RNF157, DACT3, ADSL, GH1, FHOD3, GTPBP3, ZNF473, MAGEE1, TLK2, TINCR, OCRL, NECAB2, KCTD1, REPS2, STMN3, MAPK8IP3, GAS7, FXR2, NANP, TIMP2, KCNG1, LASP1NB, TMEM38A, FAM222B, MTFMT, ZNF689, TMLHE, GINS3, CCR10, HCCS, VAPB, VAPA, CACNA1F, NTRK3, SBF1, CDH22, TOM1L2, ULK1, GINS1, NUP50
Column: elife-70779-fig8-data2.xlsx-Raw_enrichment_results-Unnamed_1492
Caption: of the adjusted p-value of each term. See also Figure 8—source data 1 and **Figure 8—source data 2**  Enrichment results of the genes in the consensus module (colored ‘turquoise’)

Genes (145): JOSD1, RBBP7, CFAP119, ARHGAP36, CPT1C, PGS1, FAM133A, SMG8, MLX, OCEL1, PROSER3, PUS1, CYP24A1, JPH3, SIPA1L3, STRN4, DET1, SCO1, SPRY3, MINK1, CYP1A1, UTP14A, BTBD2, ADNP2, TFF3, GABPB1, GID4, SMARCA4, RNF43, SGSH, MAPK3, SAFB, ENTPD6, MAPK1, PNMA3, CDH2, DYNLT3, KCNB1, NHS, PPP1R3F, MED31, CACNA1G, UBFD1, DNAL4, TM6SF1, DOK5, MNT, CDIPT, PLXDC1, ZNF280B, EFNB3, SEPTIN3, GGN, ZNF30, DHPS, STOML1, SIRAL2, SAMM50, SYNJ1, RHOXF1, ZMYM3, TTI1, RPS6KA6, TRAF3, CNMD, SCN4A, SMIM17, TSPAN7, CBLN2, JAG2, REX1BD, RAB12, CIC, ZNF726, NDRG4, CRHR1, PDCD7, ANKRD29, ANKRD34C, CLCN4, TANC2, LIAT1, CDIP1, MCTS2, LANCL3, IKBKG, SLC47A1, GRIA3, TMPRSS9, RTL5, TCF25, PRPS1, ADISSP, APOOL, TOM1, CCDC106, CTXN1, CITED1, FLOT2, SLC25A17, BAG5, NLRC3, MTFMT, MMP24OS, NEUROD2, FAHD1, CNTNAP1, DEPDC5, NF2, CELF4, MSL3, NIP7, FADS6, FUT1, SHANK3, KCNC3, NONO, ZNF222, TMSB15A, TUBGCP5, PTPRT, SMIM10L2A, RINL, PRPSAP1, SLC26A11, ZC3H12B, SPTB, MGAT5B, MAP7D2, ZKSCAN2, SSBP4, AKAP5, UNC13A, PRRT2, EIF2AK4, SCAMP5, NAPG, CANT1, MBTPS1, DNAJC5, ZNF749, GNAS, TMEM35A, PDZD4, TINCR
Column: elife-70779-fig8-data2.xlsx-Raw_enrichment_results-Unnamed_1493
Caption: of the adjusted p-value of each term. See also Figure 8—source data 1 and **Figure 8—source data 2**  Enrichment results of the genes in the consensus module (colored ‘turquoise’)

Genes (148): ATF5, SLX4, MESP1, RAB15, ASPDH, ST13, L1CAM, FXYD7, SPTB, GNG7, CILP, CDIPT, GNAL, ZFY, RAB3D, ZNF48, MTCL1, C17orf100, NHSL2, ARK2N, RTL5, BRCC3, CITED1, NONO, DNAJC28, TMEM255A, NETO1, SEZ6, ZNF235, LRRC37A3, SLC37A1, DISP2, AR, GALNT9, ZNF512B, LRFN1, CBX8, SYTL5, C19orf12, AKAP10, TIMP2, EIF1AX, ZNF711, PPP1R13B, CDC25B, RAP1GAP2, FBXW9, GPC3, RAI2, PYGB, EDN3, PCDH8, FBXL19, PNMA6A, GTSE1, SEZ6L2, DHDH, ADPRM, XIAP, HSDL1, VN1R1, ATP6AP2, RBFOX3, NPTXR, MAP1S, FBXO22, PAFAH1B3, DOK5, GOT2, MC1R, ARMCX1, AMN, ZNF835, ZSCAN2, LMAN1L, SPPL2C, ACR, CYB561, PRPS2, GPRASP1, USP27X, KLHDC4, HSD11B1L, HS3ST4, MAGEL2, SLC26A11, HCCS, C2CD4C, SPRED3, KLHL26, CACNB1, MTMR4, UNC119, HDX, ENDOV, ARHGAP36, ZNF280B, RASD2, YPEL2, SLC32A1, DCTN5, AP3D1, B4GALT6, VPS53, C17orf107, EPN1, MINAR1, KCTD2, CBLN4, SRSF6, MMP24, SAFB, CA10, BABAM1, TSPAN7, TPX2, MGRN1, KIRREL2, NUDT14, PCDH19, FKRP, GNAZ, DPF1, PGAP3, RFPL2, BECN1, ELAVL1, MYO15A, TMED6, PDCD7, TK1, TCF20, REX1BD, DMXL2, RETREG3, CHD3, PTGIS, PARVB, CABP7, UBE2O, PABPC1L2A, NPIPA9, ISLR2, TTC39C, REPS2, MEIOB, TSC22D3, SLC9A6
Column: elife-70779-fig8-data2.xlsx-Raw_enrichment_results-Unnamed_1494
Caption: of the adjusted p-value of each term. See also Figure 8—source data 1 and **Figure 8—source data 2**  Enrichment results of the genes in the consensus module (colored ‘turquoise’)

Paper: PMC9005191 (part 119 of 167)
